Source: Rummagene, which extracts columns of genes from supplementary tables. Genes are given as human symbols even where the study used another organism, and not in the table's order.

Genes (6): ALYREF, PABPN1, THOC1, THOC2, THOC5, ZC3H11A
Column: pgen.1011743.s007.pdf-10-Unnamed_0

Paper: PMC12858073
